Source: Rummagene, which extracts columns of genes from supplementary tables. Genes are given as human symbols even where the study used another organism, and not in the table's order.

Genes (150): NLRX1, RIOK3, BIRC3, TPP1, AQP9, HTATIP2, ZNF395, CTTN, RLF, COL5A1, PYGL, CLDN1, RARRES2, WWTR1, FNDC3B, GPC1, NRP1, CCN1, AOPEP, TAGLN, SH3BP2, PLA2G2A, PDK1, GADD45B, EFNA1, TPST1, ATP13A3, PKD1, ADAM12, ACCS, ALOX5AP, CLIC4, UAP1, LOX, SPP1, ADAM9, FLNC, ROBO3, MYLK, IFFO2, RARA, ABCA1, APBB3, KDM3A, ABCA12, DYRK3, KDM2A, TGFBI, LMF1, SPOCD1, ZNF274, SERPINA5, C5AR1, FEM1C, MET, INHBB, TPM2, ANG, NRBP2, SIPA1L1, COL7A1, SMS, MAMDC4, SIDT2, ARID5B, TRIM46, GXYLT2, CEP164, HSPA5, COL4A2, PCOLCE2, SHC1, F12, PPFIA4, NRP2, TBX19, STAB1, CD163, IGFBP2, SLC17A9, MT1G, ADAMTS18, HSPG2, BACE1, EMILIN1, PRSS53, FOSL2, LPP, LTB4R, SDC4, FGFR1, PTPN14, OSBPL10, SLC4A7, ARRDC4, NFATC4, RXRA, SAA1, C5, KLF10, HOMER2, RAI14, AMT, COL4A1, MCAM, COL18A1, NAV2, KLF7, ARL4C, BGN, TCIRG1, RCAN1, C1QTNF6, CALD1, RFFL, THBS3, MST1, PDGFA, TRIM66, SPON2, LZTS1, ZBTB25, SMC5, SLC26A6, PLXNA3, SCNN1D, MICALL2, COL1A1, ACAD11, PCSK5, GPR135, NADSYN1, ADAMTS14, HSF4, ACP6, CCNL1, SPEG, TFR2, PLIN2, IQGAP1, AVL9, MMP19, LMLN, PHF21A, ATXN1, ERRFI1, COL8A1, AZGP1, FCHSD1, TUFT1
Column: CAS-113-540-s002.xlsx-TCGA_and_210HG_intersect-Suppl_File_2_MIR210HG_upregulated_genes_identified_by_TCGA_GBM_patients_and_glioma_cells_RNA_seqeuncing; CAS-113-540-s001.xlsx-Suppl_File_1-4-Suppl_File_1-4_Gene_list_by_intersecting_data_from_RNA_seq_and_TCGA; CAS-113-540-s001.xlsx-Suppl_File_2-Suppl_File_2_MIR210HG_upregulated_genes_identified_by_TCGA_GBM_patients_and_glioma_cells_RNA_seqeuncing
Caption: RNA‐Seq analysis, 142 crucial candidates promoted by MIR210HG were selected (Figure 3C and File **S2**)  Supplementary Material  Click here for additional data file

Genes (1694): SAA1, PLXNA4, TLE3, C8A, CREB3L3, CHRD, ABRAXAS1, RNF111, THOC2, NXF1, HAPSTR1, F12, SRPK2, HLF, OTOGL, MTTP, MYO9A, ITIH4, ALG13, HOXD9, SGK2, PTPRB, LYST, STON2, TPCN2, BAZ2A, TRIM38, FKTN, HOMER1, LZTS1, UPF3A, CREB5, FEM1B, SERPINA7, KIZ, EFNA1, RASD2, UBAP1L, MED12L, ZRANB2, SERINC5, UBA6, OSBPL6, ROR1, YTHDC2, LMLN, DDX21, PIK3CA, FBXO41, ZFP62, EIF5B, FHAD1, SNTB2, RHBDL3, EYA4, CFHR1, INPP4B, SLC4A7, OLFML3, PKDCC, VPS13B, H1-0, RAP1B, DCP1A, SLC8A1, CD109, SIRAL2, CYP1B1, RPL23A, NAV1, CAPRIN2, KCNMB3, RFFL, WDR73, NOPCHAP1, TPM2, UCN2, PRAP1, ADAM28, SULT1A1, UBN2, RAP1GDS1, WDR27, EPHA3, IGDCC4, DDR2, COL4A2, KDM3A, MAPK12, DGKD, RBP4, USP25, LEPROT, STARD9, APPBP2, DICER1, ANKRD50, MEF2C, G6PC1, GPX2, FGD6, SEC63, VXN, GLI1, KLF12, ADGRA2, GALNT5, RAPH1, PDZK1, PBLD, SORBS2, SALL2, RABL2A, DGKH, MOB1B, ZEB1, CPM, FSBP, DKC1, ZNF772, ARHGAP44, ADAMTS18, ZNF285, NOL4L, DDI2, UVSSA, CEP290, FAM180A, CYP7A1, CBLB, FGFR1, ARHGAP24, UFL1, ORM2, NHERF2, CHURC1, FMO5, TRIM2, LMOD1, HEMK2, REC8, PRKCA, UBE2H, NPIPB11, TCIRG1, TLE2, FBN2, RAB8B, TNFRSF8, TULP3, TRIM55, ERBIN, HYAL1, SCN1A, MAP1B, JMJD1C, ELOVL2, DDAH1, CDKL2, THY1, TENM2, HTATIP2, C11orf87, CTSZ, GOLGA8A, PLIN2, UBE2K, CASP7, TPM1, SPAG9, YJEFN3, NPIPB5, ATRX, HP1BP3, SELENOP, CLEC2D, RRP15, LPP, CFL2, KIFAP3, CEACAM1, UBR4, ANK3, ZHX2, PRMT3, ZSCAN30, SENP7, ZMYM2, MYCBP2, BOD1L1, TUT4, SPEN, CTBS, APLP2, RUNX1, MTMR2, REV3L, FBN1, CACNB1, TNFRSF9, TMEM123, PIK3R1, COL18A1, SOHLH2, FAT2, DENND2C, RASL10B, NFAT5, CANX, SMYD3, PEAK1, NF1, SYT13, CRP, LPIN3, NDRG2, SPEF2, SSC5D, CCBE1, CEP70, EPM2AIP1, AIG1, CP, OSBPL10, ANKRD12, NR6A1, SAMD9, LCLAT1, ARID4A, GLT8D2, EPHX2, DDX6, ATP1A3, PLEKHG3, CLCN3, ZMAT1, SESN3, ANKRD24, FRMD5, DYNC2H1, SP140, ZNF449, OSBPL8, SERPINA11, STEAP2, ABAT, GRAMD1B, TRMT13, C4BPB, MECOM, HLA-B, SYTL1, CSMD2, HYPK, ZMIZ2, SERTAD2, SDS, ARCN1, ZNF655, ABHD18, CEP57, CCDC91, CREB1, BLM, FAR1, USF3, RGS5, TM4SF4, DMD, ZNF26, SCN3A, BGN, ANKHD1, SEMA3C, SMPD3, ARHGAP26, FOXN2, RCOR3, MAPK6, SKIC3, DYNLT1, CCDC159, CFHR2, ZNF638, ZNF541, ADH4, PRDM5, TTC17, MYH3, RPS6KC1, HJV, RFX7, GSTA1, ZNF281, APOA1, FKBP11, ID4, SERPINA1, NISCH, TMEM71, ABCC9, NKTR, CAPS, TBX18, ALDOB, PRELID3B, FMN2, ARHGEF12, UGT2B4, KALRN, DOCK3, MAP4K5, PAPOLG, CAMSAP2, COL7A1, TTC9, TGFBI, CDC20B, PHF21A, DDX17, AFM, RPAP2, PLEKHH2, F5, TRIM33, DUSP22, RIMS2, FGB, RBM39, PRSS12, LYZ, KNG1, CCNL2, TPP1, PPP1R12A, ZBTB25, APCS, CCDC85C, ETFRF1, NBPF12, CEP126, MYO15B, ZNF518B, UGT2B7, MST1, SPARCL1, FLRT1, QSOX1, GPX3, ASAP2, TIGD7, ZNF550, DOP1A, SLC16A4, IL18BP, NRP1, MICAL3, ATP9A, PTPN14, MDM4, FBXL13, MYO18A, ZC2HC1A, ZFC3H1, ZC3HAV1L, AMBP, TCEA1, MPDZ, HOXB9, OGA, PAG1, HSD17B13, NOMO1, PPARGC1A, ERMN, SSH2, RNF150, IL4R, APOC3, SF3B1, TMEM132B, PYGL, COL5A2, ARID5B, KCTD9, ZNF827, PDCD1LG2, TMEM176A, AGT, SYNPO2, SEMA6B, MIDEAS, RBM12B, TFR2, C1D, FOXJ2, APOA2, SERPINF1, CPN2, CYP27A1, RUBCNL, HR, GTF2A2, FAS, ACAP2, HOXC6, ZNF233, RFX2, ZHX1, BLZF1, ADAM12, SOX4, ANG, ITGA11, DMGDH, MOV10, PLAGL1, HSD17B6, ROBO1, FLCN, PEAR1, LCN2, KAT6A, ZBTB35, RNF19A, STX17, ATF7, GALC, HECTD4, LBH, MFSD8, ENAH, RPL27, THBS3, FAM20A, SETD2, INTS6L, NEDD4, PLG, CLIC4, PHLDB1, EPB41, MBNL2, SLFN5, ATXN2, SRGAP2, GNL3, WNK1, MAT1A, SDC4, N4BP2L2, IGFBP2, DIP2A, CD2AP, C4A, ZNF169, EPRS1, SRRM1, KDM4C, SP7, NFASC, ZNF224, SOCS4, SPOCD1, HELZ, WSB1, ITIH1, ABCC2, RNF38, HYCC1, JARID2, GALNT13, CYP4A11, SLC31A1, UNC5C, NR1I3, CYP2B6, ZNF280D, USP53, DOCK5, LDB2, CFAP70, CLDN1, AKR1C4, LOX, STX1B, GPAT3, CRISPLD2, SEC14L5, CLTCL1, PRDM11, RHBG, UTRN, IRF6, ATAD2B, HPX, PXK, HEY2, INTU, PDE3A, ZNF507, CFHR5, NOP58, EXOC1, RBFOX2, NOTCH2, WDR19, CES1, ARRB2, HMGCS2, TRAPPC6B, SH3RF2, GPD1L, TOP1, STAM, RAB10, MMP19, HOXD11, UGGT1, ALDH1L2, CLIP1, LCOR, AFDN, RXRA, SYNJ2, ZNF37A, ACTR2, CEP164, CHDH, PSG4, DYRK3, SLC7A11, PPRC1, GAN, DNAJB14, FAM76B, BRWD1, ROS1, PRRC2B, TLR3, AGXT, GATM, CDC42EP3, CIITA, FMO3, ASGR1, SLCO1B1, SLC2A2, C5, TNRC6B, EDEM3, RBMS1, POLK, G3BP2, TRIP11, PKP4, BTAF1, MYH14, PPFIA1, TRIML2, ZNF804A, TBCEL, AGTR1, HMCN1, QRICH2, ASH1L, SCYL2, GTPBP10, TBCK, PER2, ZNF106, MYSM1, NPIPA8, ZC3H8, LIPC, WASHC4, GOLGB1, SEC31B, RTL9, AGO1, A1BG, GCNT1, PDE1C, GSTM5, TBC1D19, SDC3, SHTN1, ZKSCAN8, NCR3LG1, F2, TSC22D2, PLEKHA5, ELK4, PIK3R3, ARHGAP35, TET3, RBMS2, KHDC4, ATXN7, HSPB3, CAMK2D, DDX60L, MAP7, PAH, PIAS1, XRN1, CHST1, ONECUT2, DNMT3A, CYP2C9, TOX, SRP72, KLF3, DSP, LIMS1, ANAPC13, SLC12A8, SLC22A1, TMEM25, AP4S1, FGG, PCK1, CCDC186, AOPEP, ACP6, PRPF38B, ZNF776, ZNF385B, FBXW7, RAB3GAP2, JRKL, JHY, PCF11, HLA-C, TIPRL, PAFAH1B2, LARP4B, CACNA1C, PSD3, RAI14, PTPRS, MAP3K2, SIN3B, PHF20L1, UAP1, ANK2, PLIN4, UBR5, EXOC6B, HP, NOTUM, ANKRD36, SRSF11, CLASRP, BEGAIN, DCLK1, A2M, PTPRD, ZNHIT6, STAT2, MXRA8, TSC1, ADAM9, ST6GAL1, WDR17, CDKL5, GJB1, CASP5, RUNX1T1, LUZP1, NHS, NSD3, AKAP9, ZBTB37, IL31RA, COL12A1, CYP3A5, CCDC80, BIRC2, MERTK, NPHP3, DNAJC13, TNS1, ZCCHC8, NFRKB, ESRP1, AMT, ZNF280C, NEK10, MED1, TRIM44, IFI44L, TTLL3, ACSS3, CABP1, LSM8, PTAR1, GALNT10, FHIP1A, ARHGAP20, FGF5, TIMM23B, TXLNB, RIF1, KMT2C, ADH1A, SELENOI, ZSWIM6, NCK1, L3MBTL1, AAK1, IFITM3, KCNH1, NTNG2, SERF2, CFH, BNC2, STRN, SLC10A1, GNAQ, RASGRF2, ZKSCAN1, PAQR6, KLF7, RBM38, TRIM25, SERPINA4, PNISR, POLR3D, ZNF594, FGFR3, BIRC3, ASXL1, CEBPA, IL32, TAB2, KDM2A, HNF4G, PPP1R13B, SPOCK1, SRSF5, ZNF148, ARHGAP5, BMPR2, RPL37A, PADI2, RBBP6, TTC29, YTHDF3, CD47, PREPL, SMAD1, CCDC88A, GPNMB, IL17RD, DCUN1D5, TTC39B, USP28, EPS8, KIAA0513, SERPINC1, SETD5, ZFYVE16, SLC41A2, CLHC1, USP9X, TRIO, ZNF841, PLCB4, FAT1, NUFIP2, PARP9, FAM169A, KMT2D, HEMK1, USP8, APBB2, ACSM2B, BMPR1B, MYO5A, IQCN, ATMIN, MAPK8, WARS1, SLC30A10, RUFY3, HPN, ZNF518A, ACCS, MED28, MON2, SYNE1, BACE1, MICALL2, ATXN3, TF, NR3C1, PRKACB, NPAS2, USP49, RBCK1, KCNMA1, CCDC136, SERPINA5, GRIK5, EGFR, HCLS1, HOXD10, VPS13A, WWC1, ZNF419, MYLK, CCPG1, TANC2, RPS3, C2orf68, ABCA1, ETV6, SGCD, BAZ1A, SPP1, ICAM5, CCDC146, KMT5B, LARS1, CYP46A1, BAG2, FCHSD1, CCN4, SGSM2, SMG1, RLF, AGAP9, EVI2A, FAP, ZBED6, FOXO1, HHIPL1, NCKAP5L, PRRC2C, THSD7A, SRGAP3, ZNF814, LTO1, PDK1, KLHL3, HPF1, PRSS53, POGZ, MAML2, U2SURP, C4BPA, PPP2R5E, OTUD4, ALDH5A1, KLF10, CAMK1D, ZNF274, NCOR1, TSPAN13, BPHL, TYW5, CYP1A2, VPS13C, MCRIP1, SLC25A36, GARNL3, GLI3, DST, CYP3A4, ANKRD36B, PURA, CLDN15, AFF3, DENND1B, TRIM56, ASXL2, PTPDC1, RUNX2, SLC6A1, IQGAP1, GSDMB, TRIM46, CCDC112, F13B, ZNF536, LRG1, PTPN13, STK38, PMM2, ODR4, XYLT1, MAP10, AKAP13, MET, TMEM140, CFAP300, ERC1, HRG, SMAD5, TRAPPC11, RHOB, IMPACT, USO1, PPFIA4, DNAJC22, ARG1, STK32A, DZIP3, ADAMTSL1, PRP4K, CASP8AP2, PDGFA, SCN9A, MAPRE2, ELAPOR2, BIRC6, KY, APOB, NEMF, INSYN2B, RAPGEF2, DVL3, SCFD1, TSPOAP1, SLC38A4, CTTN, OSTN, GREM2, PILRB, IFT46, XAF1, LRP1B, RORC, RBPJ, TIA1, PLXNB3, TENT5A, RGPD6, ALDH1A1, RWDD4, AOC2, ADGRL1, CYP2C8, PHLDB2, SDAD1, SLC22A7, NAPB, MAP3K9, LATS1, MORC3, SPEG, RHOU, TMEM209, RPL7, NLRX1, STEAP1, CNTRL, ADH1B, NRBP2, SLC38A3, BCL9L, EVI5L, EHHADH, ADAT2, BCL2L11, RARA, ECHDC2, COL16A1, OGFRL1, ADH6, AHSG, HNF4A, AVL9, PLCE1, BLTP1, LRRFIP1, DNAH1, BCAT1, ADH1C, RCHY1, SIKE1, TGFB3, ZNF84, FZD6, PCSK6, DPY19L2, KITLG, LTBR, SGTB, EMILIN1, GBP5, GON4L, OSBPL7, COL8A1, ANKRD31, KANSL1L, LHFPL6, BTBD19, ZNF134, MAT2A, FLNB, CLMP, NKD1, RPAP3, LSAMP, TSPYL4, AQP9, TXLNG, KIF5A, TMEM91, C1QTNF6, ASGR2, SCNN1D, OTC, ATP5MK, ANKRD28, GAR1, TMEM176B, COL9A2, ALCAM, LRP5, CDC42BPA, TEAD1, DNHD1, LAMA3, ZMYM6, LIN7A, TUFT1, PDGFC, COL4A1, WDFY3, PER3, RABGGTB, CCDC191, MT-ND5, HLA-DRA, ZBED3, GAPVD1, FLNC, PIP4K2A, SERPING1, ZNF75A, PRPF39, ATP2C1, ATP2B4, GPATCH8, SPON2, GADD45B, RSRP1, NSRP1, ARFGEF2, RCAN1, SMS, SORCS2, SBDS, ZNF587, METAP1, RO60, PLCB1, TADA2A, PHACTR4, CHML, SSPN, GPR173, DCN, RAP2A, NBPF1, SCN8A, TNFRSF19, CCDC66, CCDC14, A1CF, ZNF326, PHC3, N4BP2, AFF1, ZFHX4, YAP1, CYP2E1, DESI1, LEAP2, KIAA1217, FNIP1, TLCD5, REG3A, SFT2D2, SIPA1L1, AXL, TAOK1, LMF1, MNMIP1, ETNK2, HOXD4, CGB7, TCF12, CBLL1, HNRNPH3, ATXN1, FAM229A, GPATCH2L, TMEM126B, NAV2, CXCL5, FER1L5, DCUN1D4, PRAG1, PABPN1, CLOCK, HUWE1, PKD2, SRP54, NPIPA1, R3HDM1, SREK1, HHIPL2, RGN, FERMT2, CNST, MFAP3L, APOC2, ORM1, PRR14L, MMP16, INAFM1, IGSF10, TMEM119, ECM2, C6, EZH1, FGL1, CPT1B, GAA, NLK, AGAP4, STK4, MOSPD2, MFAP4, LIMA1, EMILIN2, IDH1, CYP8B1, SZT2, SSBP2, PTER, WWTR1, TTC12, TLK2, ALDH3A1, ZNF395, SLC40A1, BAZ2B, CDK5RAP3, FOSL2, BMP2K, SAMD4A, EPB41L2, IQGAP2, ANKIB1, ABL2, HABP2, ATM, DLX5, SIDT2, DAAM2, PCDH9, TRPM7, C4B, NINL, LTB4R, SH3KBP1, GSE1, GPC3, DPAGT1, ARHGEF17, CERS6, KIAA1143, LYPLAL1, ARHGAP15, PPP1R15B, MAMDC4, LARP1, CRYBG1, AGAP5, CPLANE1, STK36, NOS1, VPS26A, RAD52, NRIP1, FAM228B, AASS, CCNT2, ASPH, MTMR9, ZNF770, AIMP1, SH3BGR, MYBPH, NAAA, EHBP1, FNBP4, HPR, DRAP1, RBM26, ARL4C, ETS1, PHC1, GPSM1, PIPOX, BMERB1, TTR, CCNL1, PARP6, SYNGAP1, GASK1B, NCOA1, SETD7, ITSN1, TJP1, RABGEF1, RBM25, TMEM185B, BRAF, DIPK2A, USP47, EIF4G2, PRG4, HSD17B12, CHD2, DNAJC12, CDYL2, OPLAH, ENTPD5, DLGAP1, SHC1, RAD50, PAPPA2, KCNT2, DDX46, C2CD2L, ATP5MG, AGO3, CEACAM19, MOV10L1, RMDN2, ITGAV, PCOLCE2, PRKAB2, WAC, CDON, SERPIND1, HOXA11, WDR11, CCNK, F9, STAC, CCSER2, GCKR, CIRBP, ATP2B2, BAAT, ZNF8, TLN2, TMEM131, DCAF13, VMAC, ITPR1, CPB2, RAB11FIP2, PHEX, CFI, UBE2G2, DIS3, APOC1, SPPL2B, FOXO3, XYLB, GLRX2, ANKRD17, ADAMTS14, FER, ALPK1, WDR41, TRIM9, ZNF202, ADARB1, TNIP3, TOX2, SLC10A7, MAPK8IP3, AXIN2, COBLL1, HSPA5, CCDC82, KIAA0232, TASOR2, DTWD2, JAG1, SERPINA3, SMARCAD1, PIK3C2A, F10, SLC27A2, ZNF862, RARB, TEK, NBL1, COL5A1, TMPRSS15, CYP4V2, AGPAT4, CCN1, ZC3H13, DLX6, RNPC3, TTC14, BAALC, ENOSF1, SLC13A5, RIOK3, SLC22A15, GNB3, ATP11B, TGS1, GLIPR2, TENT5C, PLA2G2A, KMT5A, LRRTM4, MATN2, COL1A1, FGA, SYNJ2BP, SEPSECS, CALD1, DNASE1, SPX, CDK15, CEP350, WNT10B, UBE4A, RASA1, EPHX1, PRRX1, NIPBL, NREP, SLC23A2, KIF3A, PPP6R3, NDST1, TMEM200A, IFFO2, RBM5, FAM13B, CYP4F3, RBAK, DPYS, METAP1D, KRIT1, BHMT, NCOR2, ERRFI1, WDR75, PLXNA3, PTPRR, RNF214, PPFIBP1, PDCD11, GOPC, EPS15, SULT2A1, DMXL2, GLYATL1, ZNF445, TNIK, GLI2, ZBTB20, ANGPTL3, COL1A2, TNRC6A, DLG1, HPD, IFRD1, CRYBG3, RAB12, ZBTB41, MED13L, HKDC1, STOX2, NRP2, KCNQ5, ARHGAP32, BBS1, CYP2A6, IL17RB, PMS1, PELI2, LGR4, C8B, MGA, NCAM1, CLGN, KANSL3, PCM1, FBP1, TAGLN, ID2, MEF2A, SIK3, RNASEH2B, SARDH, VTN, HIF1A, EMSY, CYCS, TTC3, NADSYN1, CGNL1, ITIH3, GPRC5B, ROCK2, KLF5, ATP13A3, USP6NL, ZNF337, TMEM131L, WDR43, FAT4, IL6ST, CASP4, HOMER2, SEL1L, SMAD9, MAOB, GC, GLUL, PTPRG, BRWD3, SOS1, EP400, KDM6A, BMAL1, KCNA1, C9, C5AR1, USP37, MLXIPL, GOLGA4, CYP2A7, IL2RB, CYP4F11, HIPK2, CDH23, MMP7, TPR, KTN1, C5orf63, CYP3A7, SALL4, VEZF1, SPG11, HES1, SNURF, MYPN, PROC, PGGT1B, SH3BP2, HINFP, LRRN3, TAF1C, DNMT3B, TANC1, ZNF592, ELFN2, PURB, AKR1B10, LYRM7, MCC, CRIM1, KMT2A, SIPA1L2, TRIM66, WASF2, TRAF5, MCAM, ZPR1, CFAP44, SLC26A6, IP6K3, SLC25A16, LCP1, SAMD9L, HGD, IGF2, PABPC1, GTF2IRD2B, PEA15, GPT2, CDH1, F7, CCDC57, FRA10AC1, PABPC1L, CFAP69, CSTA, IL13RA2, FEM1C, HERC3, SLC7A6, HEXD, CARD9, CSPG4, MAK16, KCTD16, RPF2, PRRT2, TRIM24, FAM241A, ESF1, LAMP2, TAB3, TPST1, TET2, ZNF559, PDGFRA, AGPS, ARFGEF1, SLC9A8, DEPDC7, PROSER1, NEK1, KIAA1755, SLC47A1, SMC5, OGT, TCF21, KIAA1549L, EDIL3, SH3GLB1, NAA50, HSF4, AMDHD1, SMG7, PPP1R12B, LBP, PLXNA2, KIAA0408, ROBO3, CCDC198, ULBP1, CDO1, LTB4R2, SLC7A8, ZNF783, IFI16, FABP1, ATP7B, TENM3, ODF2L, NAGK, CCAR1, AOX1, GRPEL2, CEP95, SETX, CALML4, TAT, SELENBP1, PIKFYVE, CPEB4, AADAC, CDC73, PCSK5, SS18L1, PYROXD2, ZFPM2, ZNF292, ITIH2, ARRDC4, CORO6, VGLL3, COL27A1, PYCR1, GPC1, SMARCD3, ZFHX3, RBM6, CBS, SC5D, PTPRK, ARID1A, NABP1, GCGR, LAMA4, MAN2A1, LUC7L3, LRIG2, NUDT4, NBEAL1, AKT3, AGBL3, CYTIP, ZNF512, APOE, SLC27A5, AGA, ZNF417, CCDC142, DIXDC1, TUB, PPIP5K2, CBL, FNDC3B, HSPG2, USP34, HOXC8, SNX19, TTPA, C22orf39, GPRIN3, C5AR2, ZZZ3, ACAD11, GPRASP1, NECTIN1, EME2, HAO1, FGFR4, AFF4, MID1, EPHB3, GORAB, SLC7A2, CDK6, SOS2, MTX3, MIX23, GXYLT2, SLC1A2, GPR135, CATSPER2, EIF3J, PKD1, ERBB3, EML4, GOLGA8B, TACC1, HMBOX1, TCF7L2, POU2F1, HS3ST3B1, DCAF5, GAB1, VEZT, ZBTB44, PWP1, DOT1L, HDAC9, BCL7A, ALDH1L1, APBB3, TNFSF8, UBP1, SUPT3H, ZDHHC21, TP73, RFC1, CPS1, NFATC4, AZGP1, APOH, ACSM2A, ALB, ANKRD27, SP140L, NIBAN1, AGAP6, ATG16L2, RARRES2, DHRS2, TAF1D, ZNF302, SYT14, RTN4, PGGHG, NCKAP5, MASP2, B3GALT5, RBMS3, LPGAT1, DMTF1, CENPE, SAA2
Column: CAS-113-540-s001.xlsx-Suppl_File_1-2-Suppl_File_1-2_Upregulated_genes_in_MIR210HG-overexpressing_U-87_MG_cells_FC_0_FDR_0_05
Caption: conducted (Figure 3B). Overall, 1702 gene candidates were found to be significantly upregulated (File **S1**)  Supplementary Material  Click here for additional data file

Paper: PMC8819343
